Paper: PMC4997256
Source: Rummagene, which extracts columns of genes from supplementary tables. Genes are given as human symbols even where the study used another organism, and not in the table's order.

Column: srep31880.nxml--Unnamed_0
Caption: GM-CSF, and other cytokines were not significantly altered by IVR in the 11 patients (**Table 5**)  Aqueous humor levels of 27 types of cytokines in subgroup A and subgroup B and changes after IVRSubgroup A vs Subgroup BIL-2IL-10IL-15IL-17basic FGFGM-CSFIL-1bIL-1raIL-4IL-5IL-6IL-7IL-8IL-9IL-12IL-13EotaxinG-CSFIFN-γIP-10MCP-1MIP-1aMIP-1bPDGF-bbRANTESTNF-αVEGF
Genes (15): CCL2 CCL5 CXCL10 IL10 IL13 IL15 IL17A IL1RN IL2 IL4 IL5 IL6 IL7 IL9 VEGFA

Column: srep31880.nxml--Variables
Genes (5): IL10 IL15 IL17A IL2 VEGFA
